Paper: PMC11084488
Gene lists read by software from the paper's tables and supplementary files (Rummagene). Names were converted to human gene symbols, whatever the organism studied; row order is not kept.

Column: ijms-25-04994.nxml-Table_1-Genes
Genes (11): MMP9 FOSL2 MMP1 MMP7 SEMA3C MMP2 LCE1E SEMA5A WNT5A TP63 DSG3
